Paper: PMC5880527
Source: Rummagene, which extracts columns of genes from supplementary tables. Genes are given as human symbols even where the study used another organism, and not in the table's order.

Column: v1.xml-Table_3-Gene
Genes (7): AR CYBB IKBKG IL12B IRF8 ISG15 TYK2

Column: v1.xml-Table_4-Gene
Genes (10): AR CYBB IFNGR1 IFNGR2 IKBKG IL12B IRF8 ISG15 STAT1 TYK2
